Paper: PMC11513021
Gene lists read by software from the paper's tables and supplementary files (Rummagene). Names were converted to human gene symbols, whatever the organism studied; row order is not kept.

Column: 41540_2024_425_MOESM1_ESM.pdf-17-SYMBOL
Genes (11): EIF2AK2, IFIT3, IFIT5, ISG15, MT2A, MX1, PARP9, PLSCR1, RIGI, TMEM140, WARS1

Column: 41540_2024_425_MOESM1_ESM.pdf-18-EPB42
Genes (22): CA1, CCL5, CD8A, CTSW, E2F2, FBXO9, FKBP8, GYPA, HAGH, HEMGN, NKG7, PCGF5, PF4, PIP4K2A, POU2AF1, SLC4A1, SNCA, SPTB, TMOD1, TNS1, TRIM10, XK

Column: 41540_2024_425_MOESM1_ESM.pdf-19-SLC38A1
Genes (22): ALOX15, ASRGL1, AURKA, BACE2, BIRC5, CD24, CD9, CDCA7, CEBPE, CENPA, CEP55, CHPT1, FAM124B, GABPB1, KIF11, MCM2, NUSAP1, PTTG1, RRM2, TOP2A, TYMS, ZWINT

Column: 41540_2024_425_MOESM1_ESM.pdf-20-FGFR2
Genes (21): DDX60, EIF2AK2, GATA2, HERC5, HRK, IL33R, IL5RA, ISG15, KLF2, MX1, OLIG2, PLAAT5, PMP22, RHOBTB3, RPS6KA2, RSAD2, SLC29A1, SMPD3, SORD, SPNS3, XAF1

Column: 41540_2024_425_MOESM1_ESM.pdf-21-GBP2
Genes (22): ANKRD22, APOL6, BATF2, CD274, FBXO6, GBP1, IFI16, IFIT2, IFIT3, IFIT5, MT2A, NTNG2, PARP14, PARP9, PLSCR1, RIGI, SAMD9L, SECTM1, STAT1, TMEM140, TNFAIP6, WARS1

Column: 41540_2024_425_MOESM1_ESM.pdf-22-FRMD3
Genes (9): IFIH1, KLHDC7B, LY6E, MOV10, RNF213, RTP4, SERPING1, SNCA, XK
